Gene lists read by software from the paper's tables and supplementary files (Rummagene). Names were converted to human gene symbols, whatever the organism studied; row order is not kept.

Genes (56): AMIGO2, ANXA1, AOX1, CFTR, COL1A2, CTNNAL1, CTSW, CYP24A1, DYNLT3, EDNRB, EIF4E3, FN1, GAST, GNLY, GPR160, GRAMD1C, GZMA, HAUS6, HP, IER3, JCHAIN, KLRC1, KRT23, KYNU, LBP, LCN2, MAOA, MET, MFAP5, MMP26, MMP7, MS4A8, MT1M, NTRK3, OPRK1, PAEP, PKHD1L1, PLA2G2A, PLOD1, PRUNE2, PTGS1, RIMKLB, S100A1, SCGB1D4, SERPINA5, SFRP4, SHISA6, SLC15A1, SLC1A1, SLC44A1, SNX10, SPP1, TCN1, TFPI2, TMEM252, XCL1
Column: pone.0129769.s006.docx-0-Gene_Symbol
Caption: samples from 17 participants. The complete list of differentially expressed genes is presented in **S6 Table**  The complete list of differentially expressed genes in N9-exposed endometrium compared to unexposed endometrium (p<0.05, fold change ≥1.5).(DOCX)  Click here for additional data file

Genes (319): ABCC3, ACADSB, ADAMTS8, ADGRG2, AGPAT5, AGR2, ALPL, AMIGO2, ANAPC4, ANGPTL1, ANK3, ANKH, ANO10, ANTXR2, ANXA4, AOX1, APOC1, AQP3, ARHGAP26, ARHGAP29, ARID5B, ARSB, ARSL, ASRGL1, ASS1, ATP6V0E2, ATP6V1A, B4GALNT3, BAG5, BCAT1, BCKDHB, C12orf75, C1R, C1S, C3, CA12, CA2, CALCRL, CAPN6, CATSPERB, CCL21, CD68, CDA, CDC14A, CDC7, CDYL2, CKB, CLDN1, CLDN4, CLEC4E, CLU, COBL, COL1A2, COMP, COTL1, CRABP2, CREB3L1, CST1, CTNNA2, CTNNAL1, CTSW, CXCL13, CXCR4, CYB5A, CYP24A1, CYP26A1, CYP2J2, DDX52, DENND2C, DEPDC1B, DEPP1, DHRS7, DKK1, DLG5, DOCK10, DYNLT3, EDN3, EDNRB, EFNA1, EFNA5, EIF4E3, ELAPOR1, ELL2, ELP3, ENPEP, ENPP3, EPAS1, ERN1, ESR1, FAM169A, FAM3C, FBLN5, FBXO32, FCER1G, FGA, FGB, FGF10, FILIP1, FN1, FOLR1, FRAS1, FRK, FXYD2, FXYD4, FYB1, FZD5, GABRA2, GADD45A, GALNT13, GAST, GBP2, GGTA1, GJB2, GJB6, GLB1L2, GMPR, GNG11, GNLY, GP2, GPRC5B, GRAMD1C, GREM2, GSN, GUCY1B1, GZMA, GZMB, HABP2, HAL, HAP1, HAVCR1, HBB, HEY1, HEY2, HEYL, HGD, HNF1B, HNMT, HOMER2, HPRT1, HSD11B2, HSD17B2, HSPA2, HSPB6, ID2, ID4, IDH1, IDO1, IDO2, IER3, IKZF2, IL15, IL15RA, IL2RB, IL6ST, JCHAIN, KCNG1, KIAA0040, KLRC1, KLRC4, KYNU, LAMA4, LAMB3, LMCD1, LMOD1, LRATD2, LRIG3, LRRC1, LYZ, MAGED1, MAL, MAOA, MAP3K5, MATN2, MEGF10, MERTK, MET, MMP26, MMP7, MPHOSPH10, MPPED2, MRPL3, MRPS2, MT1H, MT1M, MTARC1, MTF1, MTLN, MYL9, MYOCD, NCMAP, NDRG2, NEDD9, NFIB, NKG7, NNMT, NREP, NT5DC3, NTRK3, NUP153, NUPR1, OCIAD2, OPRK1, OPRPN, PAEP, PAM, PAX2, PDK4, PEBP4, PHF8, PIP5K1B, PKHD1L1, PKP2, PLA2G2A, PLAAT3, PLAAT4, PLCB1, PLCH1, PLOD1, PPA1, PPM1H, PRF1, PRKX, PROCR, PTGS2, PTPRC, RAB25, RAD54B, RAMP2, RANBP17, RASGEF1B, RASSF2, RASSF4, RBBP8, RBP7, RDH10, RETREG1, RHPN2, RIMKLB, S100A1, S100A4, SAA1, SAA2, SAT1, SCARA5, SCCPDH, SCGB1D4, SERPINA5, SERPINB9, SERPING1, SESTD1, SFN, SFRP4, SH3RF2, SIAH3, SINHCAF, SLAIN1, SLC15A1, SLC15A4, SLC18A2, SLC1A1, SLC25A1, SLC25A38, SLC39A14, SLC43A1, SLC44A1, SLC4A7, SLC60A1, SLC7A2, SLC7A4, SLC8A1, SMAD9, SNX10, SNX29, SNX30, SPDEF, SPP1, ST3GAL6, STMN1, STX18, SUFU, SYT2, TC2N, TCEA3, TCN1, TFPI2, THBD, THEM4, THSD7A, TIMP3, TLE1, TLR4, TM4SF4, TM7SF3, TMED6, TMEM101, TMEM132C, TMEM144, TMEM252, TMEM37, TMEM92, TNNC1, TRAK1, TRPC4, TRPC6, TRPM6, TSPAN12, TSPAN13, TUBA4A, UCK2, UGT2B7, USP53, VCAN, WDR72, WDR77, WFDC2, XDH, ZNF589, ZNF652, ZNF750
Column: pone.0129769.s007.docx-0-Gene_Symbol
Caption: found in our study. The complete list of differentially expressed genes is presented in **S7 Table**  The complete list of differentially expressed genes in UPG-exposed endometrium compared to unexposed endometrium (p<0.05, fold change ≥1.5).(DOCX)  Click here for additional data file

Genes (88): A2ML1, AIF1L, APOBEC3A, AREG, CA2, CALML5, CCL19, CCL2, CCL20, CD177, CEACAM5, CEACAM6, CEACAM7, CH25H, CHI3L1, CLU, CNFN, CRCT1, CRNN, CST6, CXCL2, CXCL8, CYP24A1, DAPL1, DSG1, EMP1, EREG, ERO1A, FABP4, FAM3B, FAP, FMO2, GK, GPR15LG, HBEGF, HPGD, IER3, IL18, IL1A, IL1B, IL36A, IL36G, IL6, KLK6, KPRP, KRT1, KRT10, KRT17, KRT4, KRT78, KRTDAP, LCE3A, LCE3D, LCE3E, LY6G6C, MAL, MUC21, MYO1B, NCCRP1, ODC1, POF1B, PPL, PPP1R3C, PSCA, RAET1L, RHCG, RNASE7, RPTN, SCEL, SCGB3A1, SELE, SERPINB12, SERPINB13, SFTA2, SLC15A1, SLC34A2, SLC7A11, SLURP1, SPINK5, SPINK7, SPRR2B, SPRR2E, TMPRSS11B, TMPRSS11D, TMPRSS11E, TNFRSF12A, TPRG1, UPK1A
Column: pone.0129769.s002.docx-0-Gene_Symbol
Caption: compared to no-gel samples. The complete list of differentially expressed genes is presented in **S2 Table**  The complete list of differentially expressed genes in N9-exposed cervix compared to unexposed cervix (p<0.05, fold change ≥1.5).(DOCX)  Click here for additional data file

Genes (11): BPIFA1, BPIFB1, CCL20, CXCL5, CXCL8, KRT1, KRT10, LY6G6C, OLFM4, SERPINB12, SLC26A4
Column: pone.0129769.s003.docx-0-Gene_Symbol
Caption: compared to no-gel samples. The complete list of differentially expressed genes is presented in **S3 Table**  The complete list of differentially expressed genes in UPG-exposed cervix compared to unexposed cervix (p<0.05, fold change ≥1.5).(DOCX)  Click here for additional data file

Paper: PMC4503751
